Gene lists read by software from the paper's tables and supplementary files (Rummagene). Names were converted to human gene symbols, whatever the organism studied; row order is not kept.

Genes (14): RPS28 RPS19 RPS18 RPS23 RPS26 RPS20 RPS16 RPS17 RPS24 RPS15 RPS21 RPS27 RPS25 RPS29
Column: ja4c17659_si_001.pdf-0-Page_s

Genes (29): EEF1A1 PPIA YTHDF1 IGF2BP3 IGF2BP1 LDHA ENO1 PTBP1 FSCN1 YTHDF2 GSTP1 PKM TPI1 TKT EIF5A MDH2 NME1-NME2 VIM YWHAE PABPC1 LDHB CPS1 PCBP2 YWHAB PFN1 HSPD1 YARS1 PRDX1 RPLP0
Column: ja4c17659_si_001.pdf-3-Protein_Name

Genes (14): NUCKS1 PARP6 ENO1 COX7B WDR74 CD81 SCD RPL22L1 TPI1 HNRNPAB BTF3 RPS27A RPS4X CDC20
Column: ja4c17659_si_001.pdf-4-Gene_Name

Paper: PMC11744752
